Paper: PMC12506311
Gene lists read by software from the paper's tables and supplementary files (Rummagene). Names were converted to human gene symbols, whatever the organism studied; row order is not kept.

Column: 12865_2025_756_MOESM3_ESM.xlsx-Sheet1-Table_S1_Possible_targets_of_C3G
Genes (273): ABCB1 ABCC1 ABCG2 ACACA ACADVL ACHE ACOX1 ACR ADORA1 ADORA2A ADORA3 ADRA2A ADRA2C AGT AHR AKR1A1 AKR1B1 AKR1C1 AKR1C2 AKR1C3 AKR1C4 AKT1 AKT2 ALDH2 ALK ALOX12 ALOX15 ALOX5 AMY1A AMY1B AMY1C ANXA8 APEX1 APP AR ASS1 AURKB AVP AVPR2 AXL BACE1 BAX BCKDHA BCL2 CA1 CA12 CA13 CA14 CA2 CA3 CA4 CA5A CA6 CA7 CA9 CAMK2B CANT1 CASP10 CASP3 CASP8 CBR1 CCND1 CCNT2 CD38 CDK1 CDK5R1 CLC CPT1A CREM CSDE1 CSNK2A1 CTNNB1 CXCR1 CYP11A1 CYP17A1 CYP19A1 CYP1A1 CYP1B1 CYP2E1 CYP7B1 DAPK1 DKK2 DNMT1 DOK2 DPP4 DRD2 DRD4 DTYMK EFNA2 EGFR ESR1 ESR2 EXOSC9 F2 FABP1 FASN FBP1 FES FLNB FLT3 FOXL2 FSHB FSHR FYN GAA GAS2 GBP1 GCLC GCLM GDI1 GFPT1 GLO1 GNRH1 GOT1 GPR35 GPT GSK3B GSX2 GZMB HCK HDAC6 HFE HIBCH HIF1A HMGB2 HMGCR HMOX1 HSD17B11 HSD17B2 HSD17B3 HSD3B1 HSD3B2 IDE IFNG IGF1R IL1A IL2 IL6 INPP1 INS INSR ITPKC KCNA3 KDM4E KDR KISS1 LHB LYZ MAGEA4 MAOA MAP2K4 MAP3K3 MAPK1 MAPK3 MAPT MCAT MCL1 MDH2 MERTK MET MID1 MMP1 MMP13 MMP2 MMP3 MMP9 MPO MRI1 MT-CYB MTOR MYLK MYO6 NCBP1 NEK2 NEK6 NFE2L2 NFKBIA NMRK1 NMUR2 NOS2 NOX1 NOX4 NQO1 NQO2 NR1H3 NSMCE2 NUAK1 OCA2 OXTR PARP1 PCNA PDE5A PDK2 PDK3 PGR PIK3CA PIK3CB PIK3CG PIK3R1 PIM1 PITX1 PKM PKN1 PLA2G1B PLEK PLG PLK1 PMP2 PNLIP PNLIPRP1 POT1 PPARA PPARG PPP1CB PRC1 PRKACA PRKD2 PTGS2 PTK2 PYGL RARB RELA RNF8 RPS6KA3 RPS6KA5 RUVBL1 SATB2 SCARB1 SELE SENP7 SHH SIGMAR1 SLC27A1 SLC5A1 SLC5A2 SPON1 SRC SREBF1 SRM STAR STARD5 STAT3 STMN2 SYK TAB1 TERT TGFB2 TIMM21 TIMM9 TMEFF2 TNF TOM1 TOP2A TP53I3 TRAF4 TRIM21 TUBG1 TYR UAP1 UGT2A3 ULBP1 VAV2 VAV3 VCAM1 VEGFB WNT4 WNT5A XDH ZBTB43 ZEB2 ZFP28 ZNF462 ZZZ3

Column: 12865_2025_756_MOESM4_ESM.xlsx-Sheet1-Unnamed_1
Genes (1786): AAAS AAMP AARS2 ABCA1 ABCC10 ABCF3 ABCG4 ACADVL ACAP1 ACIN1 ACLY ACSF3 ACTA2 ACTN3 ADA ADAMTS2 ADAMTS7 ADAMTSL4 ADCK5 ADCYAP1 ADGRE1 ADGRG1 ADGRG3 ADORA2A AGO3 AHCTF1 AHR AIM2 AIMP1 AIRE AIRIM AJUBA AKAP8 AKAP8L AKAP9 AKT1 AKT2 ALG12 ALKBH6 ALOX15B ALPI ALPP AMBRA1 ANAPC2 ANGPTL4 ANGPTL6 ANKHD1 ANKRD11 ANKRD13D ANKRD49 ANKRD53 ANKRD54 ANKRD63 ANKRD65 ANPEP AP3M1 AP3S2 AP4M1 AP5B1 APAF1 APH1A APOB ARCN1 ARF1 ARFGAP2 ARFGAP3 ARG2 ARHGAP23 ARHGAP33 ARHGAP4 ARHGEF2 ARHGEF39 ARID1A ARID4B ARL2BP ARNT ARPC1B ARPC5 ARRB2 ARRDC2 ARTN AS3MT ASAH2 ASH1L ATAD2B ATAD3B ATF7 ATG16L1 ATG2A ATP1A1 ATP1B2 ATP5MC2 ATRAID ATXN2L ATXN7 AUNIP AXDND1 AXIN1 B2M B3GALT4 B3GALT6 B4GALT7 BACH2 BAIAP2L2 BANF1 BANP BATF BAZ2A BBS1 BBS4 BCL10 BCL2 BCL2L11 BCL2L2-PABPN1 BCL6 BCL6B BCL7C BCL9L BEGAIN BEST2 BEST4 BEX4 BGLAP BICRA BIN1 BIRC2 BLOC1S5 BMP6 BOLA1 BORCS6 BRCA2 BRD1 BRD2 BRD4 BRMS1 BRPF1 BRSK1 BTK BTLA C11orf68 C14orf119 C14orf93 C19orf44 C19orf47 C1QTNF4 C1R C1RL C1orf122 C1orf54 C1orf56 C20orf204 C2CD2L C3 C4A C6orf52 CACTIN CAD CALCOCO1 CALM1 CALR CAMK2N2 CAMK4 CANT1 CANX CAPZA1 CARD10 CARD11 CARD14 CARD9 CARMIL2 CARNS1 CASP1 CASP10 CASP3 CASP8 CASP9 CASTOR1 CBL CBLB CCDC157 CCDC18 CCDC32 CCDC61 CCDC85B CCDC9 CCDC97 CCL17 CCL18 CCL2 CCL20 CCL22 CCL25 CCL26 CCL28 CCL3 CCL4 CCL5 CCN4 CCNP CCR1 CCR2 CCR4 CCR5 CCR6 CCR7 CCR8 CCR9 CCRL2 CCS CCT3 CD101 CD14 CD151 CD163 CD177 CD19 CD2 CD200 CD200R1 CD207 CD209 CD226 CD248 CD27 CD274 CD28 CD2BP2 CD38 CD3D CD3E CD3G CD4 CD40 CD40LG CD44 CD46 CD48 CD5 CD53 CD58 CD68 CD69 CD70 CD80 CD83 CD86 CD8A CDC37 CDC42 CDC42EP2 CDC5L CDH24 CDHR2 CDIPT CDK10 CDK12 CDK2 CDK9 CEACAM19 CENATAC CENPO CEP295 CEP95 CEPT1 CERCAM CETP CFAP410 CFAP70 CFL1 CFLAR CHAC1 CHD3 CHD4 CHD5 CHERP CHI3L1 CHID1 CHRNA9 CHRNB1 CHST14 CIC CIDEB CISD3 CIZ1 CLASRP CLC CLDN7 CLEC10A CLEC1A CLEC2D CLEC4F CLEC4M CLEC7A CLK1 CLK2 CLK3 CLK4 CLSTN3 CNGB1 CNOT10 CNOT6 CNOT9 CNPY4 CNTROB COL1A1 COL8A2 COLGALT1 COMMD4 COQ8B CORO1A CORO1B CPSF1 CR1 CR2 CREBBP CRELD2 CRLF1 CROCC CRTAM CSAD CSF2 CSF3 CSH2 CSHL1 CSNK1G2 CST6 CTAG1B CTAG2 CTC1 CTLA4 CTNNB1 CTNNBL1 CTPS1 CTSB CTSF CTSK CTSL CTSS CTSW CTTNBP2NL CUL3 CUL7 CUTA CWC25 CXCL14 CXCL8 CXCR1 CXCR3 CXCR4 CXCR5 CXCR6 CYB5D1 CYBA CYLD CYP4F11 CYTH4 DAG1 DAP3 DAXX DDR2 DDX20 DDX31 DDX42 DDX49 DDX5 DDX52 DDX55 DEF6 DGKD DGKZ DHPS DHX9 DIABLO DIDO1 DIPK1A DKC1 DLG1 DLG4 DLX3 DMAP1 DNAAF3 DNAJB12 DNAJC19 DNALI1 DNASE1L1 DNASE2 DNMT1 DOC2A DOCK11 DOCK8 DOT1L DPAGT1 DPF1 DPF2 DPH1 DPH7 DRAM2 DUSP18 DUX4 DVL2 DVL3 EBI3 ECD ECM1 EDC3 EEF1D EFEMP2 EFNB3 EFS EGLN1 EHBP1L1 EHMT1 EID2B EIF1AD EIF2A EIF2B4 EIF2B5 EIF2D EIF3D EIF3G EIF4A1 EIF4B EIF4G1 EIF5A ELAVL1 ELL ELN ELP5 EMD EMILIN1 ENGASE ENTPD1 ENTR1 ENTREP3 EOLA1 EP300 EPN2 EPN3 ERBB2 ERBB4 ERBIN ERF ERN1 ETAA1 ETV2 EVI5 EVI5L EXOC7 EXTL1 EYA3 EZH2 F8A1 F8A2 FAAP100 FAAP20 FADD FAF1 FAF2 FAM111A FAM117A FAM133B FAM153A FAM168A FAM219B FAM234A FAM3A FAM50A FAM76A FAM86B2 FANCG FAS FASLG FAU FBF1 FBL FBRS FBXL12 FBXL6 FBXO17 FBXO22 FBXO46 FBXO47 FBXW9 FCER2 FCGR2B FCGR3B FCMR FCRL3 FDFT1 FDPS FFAR2 FGF11 FGFR4 FGL2 FHL2 FIBP FIZ1 FKBP14 FLNA FMOD FOLR3 FOXJ1 FOXO1 FOXO3 FOXO3B FOXP1 FOXP3 FOXR1 FPGS FRG2 FRMD8 FTH1 FTSJ1 FTSJ3 FURIN GAB3 GABBR1 GABPB2 GADD45GIP1 GARRE1 GATA2 GATA3 GATAD1 GATAD2A GBA1 GCDH GDF15 GDF7 GDPD3 GEMIN7 GFI1 GGNBP2 GH1 GHRL GIGYF1 GIGYF2 GINS4 GLB1 GLE1 GLMN GMEB1 GMEB2 GNA11 GNL2 GOLGA2 GOLGA5 GOLPH3L GON4L GOT1 GPAA1 GPATCH3 GPBP1L1 GPN1 GPN2 GPR15 GPR17 GPR179 GPR62 GPR83 GPS2 GRAMD1A GRIK5 GRK2 GRN GRWD1 GSDMD GSK3A GTF3C2 GTF3C5 GTPBP2 GTPBP3 GUCY2D GZMA GZMB H2AB1 H2AC21 H2AX H2BC13 HARBI1 HARS2 HAUS4 HAUS5 HAVCR1 HAVCR2 HBZ HCFC1 HDAC3 HDAC6 HDAC9 HECTD3 HES1 HES7 HEXA HFE HGS HIC1 HIF1A HINFP HIPK4 HIRIP3 HLA-A HLA-DMA HLA-DMB HLA-DOB HLA-DPA1 HLA-DPB1 HLA-DQA1 HLA-DQA2 HLA-DQB1 HLA-DRA HLA-DRB1 HLA-DRB5 HLA-F HLA-G HMBS HMGB1 HMGN2 HMOX1 HNRNPA1 HNRNPH1 HNRNPL HNRNPM HNRNPUL1 HOMEZ HOOK2 HORMAD1 HOXC11 HOXC12 HOXC13 HOXC4 HOXC5 HOXC6 HOXC8 HOXC9 HPS6 HSF2BP HSPA1A HSPA1B HSPA5 HSPD1 HSPG2 HTR6 HYOU1 ICAM1 ICAM2 ICAM3 ICE2 ICOS ICOSLG IDO1 IFI30 IFNA1 IFNAR2 IFNG IFT172 IFT80 IGF1 IGFBP6 IGHMBP2 IGL IGLL5 IK IKBKB IKBKE IKBKG IKZF1 IKZF2 IKZF3 IKZF4 IL10 IL10RA IL12A IL12RB1 IL13 IL15 IL17A IL17C IL18 IL18BP IL18R1 IL19 IL1A IL1B IL1R1 IL2 IL20 IL21 IL21R IL22 IL23A IL24 IL27 IL2RA IL2RB IL2RG IL33 IL33R IL37 IL4 IL4I1 IL5 IL6 IL6R IL7 IL7R IL9 ILF3 INAFM1 INO80E INPP4B INPP5B INPP5D INTS11 INTS4 IPO4 IQCN IRF2BP1 IRF4 IRF8 ISLR ISYNA1 ITCH ITGA2 ITGA4 ITGA5 ITGAL ITGAV ITGB1 ITGB8 ITK ITPKC ITPR1 ITPR3 IZUMO1 JAG1 JAK3 JAKMIP1 JARID2 JMJD8 JUN JUNB JUND KAT5 KAT7 KCNA3 KCNAB2 KCNAB3 KCNK18 KCNK7 KCTD11 KCTD4 KDM1A KDM2A KDM6B KDR KHDC4 KIAA0753 KIF27 KIFC1 KIRREL3 KLC2 KLF10 KLF2 KLRB1 KLRC1 KLRD1 KLRK1 KMT2A KMT2B KMT2C KMT5C KRAS KRI1 KRIT1 KRTCAP2 KRTCAP3 KXD1 LAG3 LAMP3 LAMTOR1 LAPTM4B LASP1 LCK LCP1 LCP2 LDHA LDLRAD4 LEMD2 LENG8 LETM2 LGALS1 LGALS3 LGALS4 LGALS7 LGALS9 LGMN LIF LILRB2 LILRB3 LILRB4 LIMD2 LIMS2 LIN37 LINGO1 LMNA LMNB2 LOC122539214 LOC124902694 LOC124904396 LOXL3 LRATD2 LRBA LRCH3 LRFN3 LRIF1 LRIG2 LRRC14 LRRC25 LRRC32 LRRC41 LRRC51 LRRC63 LSG1 LSM14A LTBP3 LUC7L3 LYSMD4 LYST LZTS2 MAF1 MAG MAGT1 MALT1 MAML1 MAN1C1 MAN2B1 MAN2C1 MAP2K7 MAP3K11 MAP3K12 MAP3K2 MAP3K3 MAPKAPK2 MARK4 MATK MAU2 MAZ MBD2 MBLAC1 MBP MBTD1 MC5R MCEE MCL1 MDFIC2 MDK MEAF6 MECP2 MED1 MED12 MED17 MED22 MED26 MED8 MEF2B MEGF8 MEIS1 MELTF MEN1 MEPCE MESP2 METTL16 METTL25B MIB2 MKLN1 MKS1 MLLT6 MMACHC MMP14 MOG MORC2 MORC3 MPDU1 MPHOSPH10 MPP1 MRE11 MRI1 MRNIP MROH1 MRPL11 MRPL21 MRPL28 MRPL43 MRPS21 MRTFB MS4A2 MSTO1 MT1A MTERF4 MTF1 MTF2 MTFR1L MTHFD2 MTHFR MTOR MUL1 MUS81 MUTYH MVB12A MVP MXI1 MYC MYMX MYO19 MYO1F MYO7B MYO9A MZF1 N4BP2 NAA16 NAA38 NAALADL1 NAGK NAIF1 NAPRT NASP NBPF11 NBPF15 NBPF3 NBPF9 NCF1 NCF4 NCOA6 NDC1 NDOR1 NDST2 NEIL2 NEURL4 NFATC2 NFATC2IP NFIC NFKB1 NFKB2 NFX1 NGDN NIPBL NKIRAS1 NKPD1 NKTR NLGN2 NLRC4 NLRC5 NLRP1 NLRP3 NLRX1 NOD1 NOD2 NOL9 NOP9 NOTCH1 NPFF NPIPB11 NPIPB12 NPIPB13 NPNT NPR3 NR1D2 NR1H2 NR2C2AP NRBP1 NRDE2 NRIP1 NRP1 NSD1 NSUN4 NT5E NUDT13 NUDT21 NUMBL NUP107 NUP133 NUP155 NUP160 NUP188 NUP85 NUP93 NXF1 OBSCN ODF2 OGT OR10H4 OR10H5 OR5A2 ORC2 OSM OTULIN P2RY11 PABPN1 PACS1 PAF1 PAK1IP1 PAK2 PAK4 PAK6 PAQR6 PAQR7 PARK7 PARN PARP1 PARP10 PARP6 PATZ1 PAX8 PBX1 PC PCBP2 PCDHA1 PCDHA3 PCDHA4 PCGF2 PCNX3 PCOLCE PCSK1 PDCD1 PDCD11 PDCD1LG2 PDE3B PDE4C PDK2 PDS5A PDXDC1 PDXK PDZD7 PER1 PES1 PEX1 PEX11G PEX5 PFAS PFDN5 PFDN6 PGM3 PGPEP1 PGR PHACTR1 PHACTR4 PHF1 PHF13 PHLPP1 PHOSPHO2 PHOX2A PI4KB PIAS1 PIGO PIGV PIK3CD PIK3CG PILRB PINLYP PIP5K1A PIP5KL1 PITPNA PKN3 PLA2G2D PLA2G6 PLAU PLCD4 PLD3 PLEKHG2 PLP2 PLSCR3 PLXNA3 PLXNB2 PMF1 POFUT2 POGZ POLA2 POLD3 POLG2 POLH POLR1C POLR1H POLR2A POLR2B POLR2C POLR2H POU2F2 POU5F1B PPAN PPAN-P2RY11 PPARG PPCDC PPIAL4E PPIL3 PPP1CA PPP1CB PPP1CC PPP1R12C PPP1R35 PPP1R37 PPP1R8 PPP2R1A PPRC1 PRDM1 PRDX2 PREB PRF1 PRKCD PRKCQ PRKCZ PRMT2IP PRMT5 PROSER3 PRPF3 PRPF6 PRPF8 PRR12 PRR14 PRRT2 PRX PSD4 PSG9 PSMB3 PSMB8 PSMB9 PSMC4 PSMD2 PSMD6 PSME2 PSME3IP1 PTCD1 PTCH2 PTEN PTGER2 PTGS2 PTPN22 PTPN9 PTPRC PTPRCAP PWP2 QPCTL QTRT1 RAB1B RAB27A RAB8A RABL2B RAD18 RAD51B RAD9A RAG1 RAG2 RANGRF RARG RASGRP1 RASIP1 RASSF3 RASSF5 RAVER1 RBBP8 RBCK1 RBM14 RBM23 RBM4 RBM42 RBM4B RBMS2 RC3H1 RCE1 REL RELA RELB RENBP RETN RFX1 RFXANK RGL2 RGS1 RHOD RHOH RHOT2 RIN1 RING1 RINL RIPK1 RIT1 RMDN3 RNASEH2A RNASEH2C RNASEK RNF166 RNF169 RNF20 RNF215 RNF227 RNF26 RNF31 RNF40 RNMT RORA RORC RPA1 RPL18A RPL19 RPL22 RPL23 RPL26 RPL27A RPL7A RPP25 RPRD2 RPS16 RPS18 RPS25 RPS28 RPS3 RPS6KA1 RPS6KB2 RPS8 RREB1 RRP1B RRP36 RSPH3 RSPRY1 RTEL1 RUFY1 RUNX1 RUNX3 RUSC1 RUSF1 RXFP4 RXRB S1PR1 S1PR2 SAC3D1 SAG SAMD14 SAMD4B SART1 SASH3 SAT2 SATB1 SCAMP2 SCAMP3 SCAMP5 SCARF1 SCYL1 SDCBP2 SDHAF1 SDK1 SEC13 SEC14L2 SEC14L6 SEC16A SEC22C SEC24C SELENON SELL SELPLG SEMA4A SENP3 SENP5 SERP1 SERPINB9 SERPINF1 SERPINF2 SERPINH1 SERTAD3 SETD1A SETD4 SETD5 SETDB1 SF1 SF3A1 SF3A2 SF3A3 SF3B2 SF3B4 SFI1 SFPQ SFXN2 SGCA SH2B1 SH2D1A SHARPIN SHFL SHMT1 SIN3A SIN3B SIPA1 SIRPB1 SIRPG SIRT5 SIVA1 SKIC2 SLAMF1 SLC10A3 SLC25A35 SLC25A41 SLC25A44 SLC25A45 SLC2A14 SLC2A4RG SLC2A9 SLC35B2 SLC35E2B SLC35E4 SLC35G6 SLC37A4 SLC38A10 SLC39A7 SLC43A2 SLC45A1 SLC52A2 SLC5A6 SLC7A8 SLX1A SMAD7 SMARCD2 SMC4 SMG6 SMIM7 SMTN SMURF1 SMYD4 SNIP1 SNRNP48 SNRPA SNRPD2 SNUPN SNX12 SNX17 SNX32 SOCS1 SOCS3 SOSTDC1 SOX2 SP1 SPEM2 SPEN SPNS1 SPOUT1 SRA1 SRCAP SRCIN1 SRGAP3 SRP68 SRRT SRSF1 SRSF2 SS18L2 SSB SSBP4 SSH3 ST3GAL3 ST7L ST8SIA1 STARD3 STAT1 STAT3 STAT5A STAT5B STAT6 STIM1 STING1 STK11 STK4 STUB1 STXBP2 SUGP2 SUPT5H SUPT7L SURF1 SURF2 SURF6 SYDE1 SYF2 SYMPK SYNGAP1 SYNRG SYVN1 SZT2 TAC4 TAF1 TAF6 TAGAP TAOK2 TAP1 TAP2 TAPBP TARBP2 TARS1 TBC1D10A TBC1D10C TBC1D3 TBC1D7-LOC100130357 TBK1 TBX21 TCF3 TCN1 TEX261 TG TGFB1 TGFB2 TGFBR2 TGFBR3 THAP3 THBS1 THBS3 THRAP3 THTPA THY1 TIA1 TIGAR TIGIT TIMM29 TIMM44 TINAGL1 TINF2 TLCD2 TLE2 TLR2 TLR3 TLR4 TLR8 TM9SF1 TMCO6 TMEM102 TMEM107 TMEM145 TMEM151A TMEM151B TMEM161A TMEM181 TMEM187 TMEM214 TMEM69 TMEM86B TMPPE TNF TNFAIP3 TNFRSF10A TNFRSF10B TNFRSF11A TNFRSF14 TNFRSF18 TNFRSF1A TNFRSF1B TNFRSF25 TNFRSF4 TNFRSF9 TNFSF10 TNFSF11 TNFSF12 TNFSF12-TNFSF13 TNFSF13 TNFSF13B TNFSF14 TNFSF18 TNFSF4 TNFSF9 TNNT1 TNXB TOB1 TOE1 TOM1 TONSL TOP3B TOP6BL TOX TP53 TPBGL TPM1 TPM4 TPP2 TPT1 TRA TRADD TRAF3 TRAF6 TRAPPC1 TRAPPC10 TRAPPC4 TRAT1 TRIB1 TRIM11 TRIM28 TRIM33 TRIM4 TRIM47 TRIM63 TRIM65 TRIM66 TRIP11 TRIR TRMT1 TRNAU1AP TRNT1 TRPM2 TRRAP TSACC TSGA10IP TSLIG3B TSLP TSR1 TTC4 TTC7A TTC7B TTC9B TTC9C TUBGCP2 TUG1 TWNK TYK2 U2AF1 U2AF1L4 U2AF2 UBA52 UBASH3B UBE2G2 UBE2I UBE4A UBP1 UBR4 UBXN7 UCKL1 UIMC1 UNC13D UPF1 UPK2 UQCRFS1 URM1 UROD USP18 USP22 USP36 USP37 USP44 USP48 USP7 UTP18 UTS2 UXT VAMP2 VEGFA VPS11 VPS28 VPS51 VPS52 VTCN1 VWA5B2 WARS1 WAS WDR4 WDR46 WDR55 WDR81 WDR83OS WDR90 WEE1 WIZ WNT10B WRAP53 XAB2 XCL1 XPO5 XRCC1 YIF1A YIPF2 YIPF3 YJU2 YJU2B YRDC YY1AP1 ZACN ZAP70 ZBTB17 ZBTB20 ZBTB32 ZBTB35 ZBTB4 ZBTB40 ZBTB48 ZC3H18 ZC3H4 ZFP14 ZFP2 ZFP30 ZFP57 ZFP82 ZFP90 ZFPL1 ZIK1 ZKSCAN3 ZKSCAN4 ZKSCAN5 ZKSCAN8 ZMYM1 ZMYM4 ZMYM6 ZNF112 ZNF121 ZNF132 ZNF134 ZNF135 ZNF136 ZNF143 ZNF146 ZNF155 ZNF160 ZNF17 ZNF175 ZNF177 ZNF180 ZNF181 ZNF184 ZNF20 ZNF211 ZNF221 ZNF222 ZNF223 ZNF224 ZNF225 ZNF226 ZNF227 ZNF229 ZNF230 ZNF234 ZNF235 ZNF250 ZNF251 ZNF256 ZNF260 ZNF266 ZNF274 ZNF28 ZNF283 ZNF284 ZNF3 ZNF30 ZNF302 ZNF317 ZNF318 ZNF324B ZNF329 ZNF333 ZNF341 ZNF345 ZNF350 ZNF354A ZNF354B ZNF354C ZNF382 ZNF383 ZNF384 ZNF391 ZNF394 ZNF414 ZNF416 ZNF417 ZNF418 ZNF420 ZNF426 ZNF431 ZNF432 ZNF433 ZNF439 ZNF44 ZNF440 ZNF441 ZNF442 ZNF446 ZNF45 ZNF454 ZNF461 ZNF468 ZNF490 ZNF491 ZNF512 ZNF513 ZNF525 ZNF526 ZNF527 ZNF529 ZNF530 ZNF536 ZNF540 ZNF543 ZNF544 ZNF546 ZNF548 ZNF549 ZNF550 ZNF551 ZNF554 ZNF555 ZNF557 ZNF558 ZNF559 ZNF561 ZNF562 ZNF564 ZNF565 ZNF566 ZNF567 ZNF568 ZNF569 ZNF570 ZNF571 ZNF573 ZNF574 ZNF576 ZNF577 ZNF578 ZNF580 ZNF584 ZNF585A ZNF585B ZNF586 ZNF587B ZNF599 ZNF600 ZNF606 ZNF607 ZNF611 ZNF613 ZNF614 ZNF616 ZNF623 ZNF625 ZNF627 ZNF629 ZNF638 ZNF655 ZNF665 ZNF688 ZNF689 ZNF699 ZNF7 ZNF700 ZNF701 ZNF707 ZNF709 ZNF740 ZNF747 ZNF761 ZNF763 ZNF764 ZNF765 ZNF766 ZNF77 ZNF773 ZNF776 ZNF778 ZNF780A ZNF780B ZNF785 ZNF789 ZNF79 ZNF790 ZNF791 ZNF792 ZNF793 ZNF799 ZNF808 ZNF816 ZNF823 ZNF829 ZNF83 ZNF836 ZNF841 ZNF844 ZNF845 ZNF846 ZNF850 ZNF875 ZNF878 ZNF879 ZNF880 ZNRD2 ZSCAN12 ZSCAN18 ZSCAN21 ZSCAN22 ZSCAN25 ZSCAN9 ZSWIM8

Column: 12865_2025_756_MOESM5_ESM.xlsx-Sheet1-Table_S3_Overlapping_targets_among_460_potential_targets_of_C3G_and_2158_Treg-related_genes
Genes (1746): AAAS AAMP AARS2 ABCA1 ABCC10 ABCF3 ABCG4 ACAP1 ACIN1 ACLY ACSF3 ACTA2 ACTN3 ADA ADAMTS2 ADAMTS7 ADAMTSL4 ADCK5 ADCYAP1 ADGRE1 ADGRG1 ADGRG3 AGO3 AHCTF1 AIM2 AIMP1 AIRE AIRIM AJUBA AKAP8 AKAP8L AKAP9 ALG12 ALKBH6 ALOX15B ALPI ALPP AMBRA1 ANAPC2 ANGPTL4 ANGPTL6 ANKHD1 ANKRD11 ANKRD13D ANKRD49 ANKRD53 ANKRD54 ANKRD63 ANKRD65 ANPEP AP3M1 AP3S2 AP4M1 AP5B1 APAF1 APH1A APOB ARCN1 ARF1 ARFGAP2 ARFGAP3 ARG2 ARHGAP23 ARHGAP33 ARHGAP4 ARHGEF2 ARHGEF39 ARID1A ARID4B ARL2BP ARNT ARPC1B ARPC5 ARRB2 ARRDC2 ARTN AS3MT ASAH2 ASH1L ATAD2B ATAD3B ATF7 ATG16L1 ATG2A ATP1A1 ATP1B2 ATP5MC2 ATRAID ATXN2L ATXN7 AUNIP AXDND1 AXIN1 B2M B3GALT4 B3GALT6 B4GALT7 BACH2 BAIAP2L2 BANF1 BANP BATF BAZ2A BBS1 BBS4 BCL10 BCL2L11 BCL2L2-PABPN1 BCL6 BCL6B BCL7C BCL9L BEGAIN BEST2 BEST4 BEX4 BGLAP BICRA BIN1 BIRC2 BLOC1S5 BMP6 BOLA1 BORCS6 BRCA2 BRD1 BRD2 BRD4 BRMS1 BRPF1 BRSK1 BTK BTLA C11orf68 C14orf119 C14orf93 C19orf44 C19orf47 C1QTNF4 C1R C1RL C1orf122 C1orf54 C1orf56 C20orf204 C2CD2L C3 C4A C6orf52 CACTIN CAD CALCOCO1 CALM1 CALR CAMK2N2 CAMK4 CANX CAPZA1 CARD10 CARD11 CARD14 CARD9 CARMIL2 CARNS1 CASP1 CASP9 CASTOR1 CBL CBLB CCDC157 CCDC18 CCDC32 CCDC61 CCDC85B CCDC9 CCDC97 CCL17 CCL18 CCL2 CCL20 CCL22 CCL25 CCL26 CCL28 CCL3 CCL4 CCL5 CCN4 CCNP CCR1 CCR2 CCR4 CCR5 CCR6 CCR7 CCR8 CCR9 CCRL2 CCS CCT3 CD101 CD14 CD151 CD163 CD177 CD19 CD2 CD200 CD200R1 CD207 CD209 CD226 CD248 CD27 CD274 CD28 CD2BP2 CD3D CD3E CD3G CD4 CD40 CD40LG CD44 CD46 CD48 CD5 CD53 CD58 CD68 CD69 CD70 CD80 CD83 CD86 CD8A CDC37 CDC42 CDC42EP2 CDC5L CDH24 CDHR2 CDIPT CDK10 CDK12 CDK2 CDK9 CEACAM19 CENATAC CENPO CEP295 CEP95 CEPT1 CERCAM CETP CFAP410 CFAP70 CFL1 CFLAR CHAC1 CHD3 CHD4 CHD5 CHERP CHI3L1 CHID1 CHRNA9 CHRNB1 CHST14 CIC CIDEB CISD3 CIZ1 CLASRP CLC CLDN7 CLEC10A CLEC1A CLEC2D CLEC4F CLEC4M CLEC7A CLK1 CLK2 CLK3 CLK4 CLSTN3 CNGB1 CNOT10 CNOT6 CNOT9 CNPY4 CNTROB COL1A1 COL8A2 COLGALT1 COMMD4 COQ8B CORO1A CORO1B CPSF1 CR1 CR2 CREBBP CRELD2 CRLF1 CROCC CRTAM CSAD CSF2 CSF3 CSH2 CSHL1 CSNK1G2 CST6 CTAG1B CTAG2 CTC1 CTLA4 CTNNBL1 CTPS1 CTSB CTSF CTSK CTSL CTSS CTSW CTTNBP2NL CUL3 CUL7 CUTA CWC25 CXCL14 CXCL8 CXCR3 CXCR4 CXCR5 CXCR6 CYB5D1 CYBA CYLD CYP4F11 CYTH4 DAG1 DAP3 DAXX DDR2 DDX20 DDX31 DDX42 DDX49 DDX5 DDX52 DDX55 DEF6 DGKD DGKZ DHPS DHX9 DIABLO DIDO1 DIPK1A DKC1 DLG1 DLG4 DLX3 DMAP1 DNAAF3 DNAJB12 DNAJC19 DNALI1 DNASE1L1 DNASE2 DOC2A DOCK11 DOCK8 DOT1L DPAGT1 DPF1 DPF2 DPH1 DPH7 DRAM2 DUSP18 DUX4 DVL2 DVL3 EBI3 ECD ECM1 EDC3 EEF1D EFEMP2 EFNB3 EFS EGLN1 EHBP1L1 EHMT1 EID2B EIF1AD EIF2A EIF2B4 EIF2B5 EIF2D EIF3D EIF3G EIF4A1 EIF4B EIF4G1 EIF5A ELAVL1 ELL ELN ELP5 EMD EMILIN1 ENGASE ENTPD1 ENTR1 ENTREP3 EOLA1 EP300 EPN2 EPN3 ERBB2 ERBB4 ERBIN ERF ERN1 ETAA1 ETV2 EVI5 EVI5L EXOC7 EXTL1 EYA3 EZH2 F8A1 F8A2 FAAP100 FAAP20 FADD FAF1 FAF2 FAM111A FAM117A FAM133B FAM153A FAM168A FAM219B FAM234A FAM3A FAM50A FAM76A FAM86B2 FANCG FAS FASLG FAU FBF1 FBL FBRS FBXL12 FBXL6 FBXO17 FBXO22 FBXO46 FBXO47 FBXW9 FCER2 FCGR2B FCGR3B FCMR FCRL3 FDFT1 FDPS FFAR2 FGF11 FGFR4 FGL2 FHL2 FIBP FIZ1 FKBP14 FLNA FMOD FOLR3 FOXJ1 FOXO1 FOXO3 FOXO3B FOXP1 FOXP3 FOXR1 FPGS FRG2 FRMD8 FTH1 FTSJ1 FTSJ3 FURIN GAB3 GABBR1 GABPB2 GADD45GIP1 GARRE1 GATA2 GATA3 GATAD1 GATAD2A GBA1 GCDH GDF15 GDF7 GDPD3 GEMIN7 GFI1 GGNBP2 GH1 GHRL GIGYF1 GIGYF2 GINS4 GLB1 GLE1 GLMN GMEB1 GMEB2 GNA11 GNL2 GOLGA2 GOLGA5 GOLPH3L GON4L GPAA1 GPATCH3 GPBP1L1 GPN1 GPN2 GPR15 GPR17 GPR179 GPR62 GPR83 GPS2 GRAMD1A GRIK5 GRK2 GRN GRWD1 GSDMD GSK3A GTF3C2 GTF3C5 GTPBP2 GTPBP3 GUCY2D GZMA H2AB1 H2AC21 H2AX H2BC13 HARBI1 HARS2 HAUS4 HAUS5 HAVCR1 HAVCR2 HBZ HCFC1 HDAC3 HDAC9 HECTD3 HES1 HES7 HEXA HFE HGS HIC1 HINFP HIPK4 HIRIP3 HLA-A HLA-DMA HLA-DMB HLA-DOB HLA-DPA1 HLA-DPB1 HLA-DQA1 HLA-DQA2 HLA-DQB1 HLA-DRA HLA-DRB1 HLA-DRB5 HLA-F HLA-G HMBS HMGB1 HMGN2 HNRNPA1 HNRNPH1 HNRNPL HNRNPM HNRNPUL1 HOMEZ HOOK2 HORMAD1 HOXC11 HOXC12 HOXC13 HOXC4 HOXC5 HOXC6 HOXC8 HOXC9 HPS6 HSF2BP HSPA1A HSPA1B HSPA5 HSPD1 HSPG2 HTR6 HYOU1 ICAM1 ICAM2 ICAM3 ICE2 ICOS ICOSLG IDO1 IFI30 IFNA1 IFNAR2 IFT172 IFT80 IGF1 IGFBP6 IGHMBP2 IGL IGLL5 IK IKBKB IKBKE IKBKG IKZF1 IKZF2 IKZF3 IKZF4 IL10 IL10RA IL12A IL12RB1 IL13 IL15 IL17A IL17C IL18 IL18BP IL18R1 IL19 IL1B IL1R1 IL20 IL21 IL21R IL22 IL23A IL24 IL27 IL2RA IL2RB IL2RG IL33 IL33R IL37 IL4 IL4I1 IL5 IL6R IL7 IL7R IL9 ILF3 INAFM1 INO80E INPP4B INPP5B INPP5D INTS11 INTS4 IPO4 IQCN IRF2BP1 IRF4 IRF8 ISLR ISYNA1 ITCH ITGA2 ITGA4 ITGA5 ITGAL ITGAV ITGB1 ITGB8 ITK ITPR1 ITPR3 IZUMO1 JAG1 JAK3 JAKMIP1 JARID2 JMJD8 JUN JUNB JUND KAT5 KAT7 KCNAB2 KCNAB3 KCNK18 KCNK7 KCTD11 KCTD4 KDM1A KDM2A KDM6B KHDC4 KIAA0753 KIF27 KIFC1 KIRREL3 KLC2 KLF10 KLF2 KLRB1 KLRC1 KLRD1 KLRK1 KMT2A KMT2B KMT2C KMT5C KRAS KRI1 KRIT1 KRTCAP2 KRTCAP3 KXD1 LAG3 LAMP3 LAMTOR1 LAPTM4B LASP1 LCK LCP1 LCP2 LDHA LDLRAD4 LEMD2 LENG8 LETM2 LGALS1 LGALS3 LGALS4 LGALS7 LGALS9 LGMN LIF LILRB2 LILRB3 LILRB4 LIMD2 LIMS2 LIN37 LINGO1 LMNA LMNB2 LOC122539214 LOC124902694 LOC124904396 LOXL3 LRATD2 LRBA LRCH3 LRFN3 LRIF1 LRIG2 LRRC14 LRRC25 LRRC32 LRRC41 LRRC51 LRRC63 LSG1 LSM14A LTBP3 LUC7L3 LYSMD4 LYST LZTS2 MAF1 MAG MAGT1 MALT1 MAML1 MAN1C1 MAN2B1 MAN2C1 MAP2K7 MAP3K11 MAP3K12 MAP3K2 MAPKAPK2 MARK4 MATK MAU2 MAZ MBD2 MBLAC1 MBP MBTD1 MC5R MCEE MDFIC2 MDK MEAF6 MECP2 MED1 MED12 MED17 MED22 MED26 MED8 MEF2B MEGF8 MEIS1 MELTF MEN1 MEPCE MESP2 METTL16 METTL25B MIB2 MKLN1 MKS1 MLLT6 MMACHC MMP14 MOG MORC2 MORC3 MPDU1 MPHOSPH10 MPP1 MRE11 MRNIP MROH1 MRPL11 MRPL21 MRPL28 MRPL43 MRPS21 MRTFB MS4A2 MSTO1 MT1A MTERF4 MTF1 MTF2 MTFR1L MTHFD2 MTHFR MUL1 MUS81 MUTYH MVB12A MVP MXI1 MYC MYMX MYO19 MYO1F MYO7B MYO9A MZF1 N4BP2 NAA16 NAA38 NAALADL1 NAGK NAIF1 NAPRT NASP NBPF11 NBPF15 NBPF3 NBPF9 NCF1 NCF4 NCOA6 NDC1 NDOR1 NDST2 NEIL2 NEURL4 NFATC2 NFATC2IP NFIC NFKB1 NFKB2 NFX1 NGDN NIPBL NKIRAS1 NKPD1 NKTR NLGN2 NLRC4 NLRC5 NLRP1 NLRP3 NLRX1 NOD1 NOD2 NOL9 NOP9 NOTCH1 NPFF NPIPB11 NPIPB12 NPIPB13 NPNT NPR3 NR1D2 NR1H2 NR2C2AP NRBP1 NRDE2 NRIP1 NRP1 NSD1 NSUN4 NT5E NUDT13 NUDT21 NUMBL NUP107 NUP133 NUP155 NUP160 NUP188 NUP85 NUP93 NXF1 OBSCN ODF2 OGT OR10H4 OR10H5 OR5A2 ORC2 OSM OTULIN P2RY11 PABPN1 PACS1 PAF1 PAK1IP1 PAK2 PAK4 PAK6 PAQR6 PAQR7 PARK7 PARN PARP10 PARP6 PATZ1 PAX8 PBX1 PC PCBP2 PCDHA1 PCDHA3 PCDHA4 PCGF2 PCNX3 PCOLCE PCSK1 PDCD1 PDCD11 PDCD1LG2 PDE3B PDE4C PDS5A PDXDC1 PDXK PDZD7 PER1 PES1 PEX1 PEX11G PEX5 PFAS PFDN5 PFDN6 PGM3 PGPEP1 PHACTR1 PHACTR4 PHF1 PHF13 PHLPP1 PHOSPHO2 PHOX2A PI4KB PIAS1 PIGO PIGV PIK3CD PIK3CG PILRB PINLYP PIP5K1A PIP5KL1 PITPNA PKN3 PLA2G2D PLA2G6 PLAU PLCD4 PLD3 PLEKHG2 PLP2 PLSCR3 PLXNA3 PLXNB2 PMF1 POFUT2 POGZ POLA2 POLD3 POLG2 POLH POLR1C POLR1H POLR2A POLR2B POLR2C POLR2H POU2F2 POU5F1B PPAN PPAN-P2RY11 PPCDC PPIAL4E PPIL3 PPP1CA PPP1CC PPP1R12C PPP1R35 PPP1R37 PPP1R8 PPP2R1A PPRC1 PRDM1 PRDX2 PREB PRF1 PRKCD PRKCQ PRKCZ PRMT2IP PRMT5 PROSER3 PRPF3 PRPF6 PRPF8 PRR12 PRR14 PRRT2 PRX PSD4 PSG9 PSMB3 PSMB8 PSMB9 PSMC4 PSMD2 PSMD6 PSME2 PSME3IP1 PTCD1 PTCH2 PTEN PTGER2 PTPN22 PTPN9 PTPRC PTPRCAP PWP2 QPCTL QTRT1 RAB1B RAB27A RAB8A RABL2B RAD18 RAD51B RAD9A RAG1 RAG2 RANGRF RARG RASGRP1 RASIP1 RASSF3 RASSF5 RAVER1 RBBP8 RBCK1 RBM14 RBM23 RBM4 RBM42 RBM4B RBMS2 RC3H1 RCE1 REL RELB RENBP RETN RFX1 RFXANK RGL2 RGS1 RHOD RHOH RHOT2 RIN1 RING1 RINL RIPK1 RIT1 RMDN3 RNASEH2A RNASEH2C RNASEK RNF166 RNF169 RNF20 RNF215 RNF227 RNF26 RNF31 RNF40 RNMT RORA RORC RPA1 RPL18A RPL19 RPL22 RPL23 RPL26 RPL27A RPL7A RPP25 RPRD2 RPS16 RPS18 RPS25 RPS28 RPS3 RPS6KA1 RPS6KB2 RPS8 RREB1 RRP1B RRP36 RSPH3 RSPRY1 RTEL1 RUFY1 RUNX1 RUNX3 RUSC1 RUSF1 RXFP4 RXRB S1PR1 S1PR2 SAC3D1 SAG SAMD14 SAMD4B SART1 SASH3 SAT2 SATB1 SCAMP2 SCAMP3 SCAMP5 SCARF1 SCYL1 SDCBP2 SDHAF1 SDK1 SEC13 SEC14L2 SEC14L6 SEC16A SEC22C SEC24C SELENON SELL SELPLG SEMA4A SENP3 SENP5 SERP1 SERPINB9 SERPINF1 SERPINF2 SERPINH1 SERTAD3 SETD1A SETD4 SETD5 SETDB1 SF1 SF3A1 SF3A2 SF3A3 SF3B2 SF3B4 SFI1 SFPQ SFXN2 SGCA SH2B1 SH2D1A SHARPIN SHFL SHMT1 SIN3A SIN3B SIPA1 SIRPB1 SIRPG SIRT5 SIVA1 SKIC2 SLAMF1 SLC10A3 SLC25A35 SLC25A41 SLC25A44 SLC25A45 SLC2A14 SLC2A4RG SLC2A9 SLC35B2 SLC35E2B SLC35E4 SLC35G6 SLC37A4 SLC38A10 SLC39A7 SLC43A2 SLC45A1 SLC52A2 SLC5A6 SLC7A8 SLX1A SMAD7 SMARCD2 SMC4 SMG6 SMIM7 SMTN SMURF1 SMYD4 SNIP1 SNRNP48 SNRPA SNRPD2 SNUPN SNX12 SNX17 SNX32 SOCS1 SOCS3 SOSTDC1 SOX2 SP1 SPEM2 SPEN SPNS1 SPOUT1 SRA1 SRCAP SRCIN1 SRGAP3 SRP68 SRRT SRSF1 SRSF2 SS18L2 SSB SSBP4 SSH3 ST3GAL3 ST7L ST8SIA1 STARD3 STAT1 STAT5A STAT5B STAT6 STIM1 STING1 STK11 STK4 STUB1 STXBP2 SUGP2 SUPT5H SUPT7L SURF1 SURF2 SURF6 SYDE1 SYF2 SYMPK SYNGAP1 SYNRG SYVN1 SZT2 TAC4 TAF1 TAF6 TAGAP TAOK2 TAP1 TAP2 TAPBP TARBP2 TARS1 TBC1D10A TBC1D10C TBC1D3 TBC1D7-LOC100130357 TBK1 TBX21 TCF3 TCN1 TEX261 TG TGFB1 TGFBR2 TGFBR3 THAP3 THBS1 THBS3 THRAP3 THTPA THY1 TIA1 TIGAR TIGIT TIMM29 TIMM44 TINAGL1 TINF2 TLCD2 TLE2 TLR2 TLR3 TLR4 TLR8 TM9SF1 TMCO6 TMEM102 TMEM107 TMEM145 TMEM151A TMEM151B TMEM161A TMEM181 TMEM187 TMEM214 TMEM69 TMEM86B TMPPE TNFAIP3 TNFRSF10A TNFRSF10B TNFRSF11A TNFRSF14 TNFRSF18 TNFRSF1A TNFRSF1B TNFRSF25 TNFRSF4 TNFRSF9 TNFSF10 TNFSF11 TNFSF12 TNFSF12-TNFSF13 TNFSF13 TNFSF13B TNFSF14 TNFSF18 TNFSF4 TNFSF9 TNNT1 TNXB TOB1 TOE1 TOM1 TONSL TOP3B TOP6BL TOX TP53 TPBGL TPM1 TPM4 TPP2 TPT1 TRA TRADD TRAF3 TRAF6 TRAPPC1 TRAPPC10 TRAPPC4 TRAT1 TRIB1 TRIM11 TRIM28 TRIM33 TRIM4 TRIM47 TRIM63 TRIM65 TRIM66 TRIP11 TRIR TRMT1 TRNAU1AP TRNT1 TRPM2 TRRAP TSACC TSGA10IP TSLIG3B TSLP TSR1 TTC4 TTC7A TTC7B TTC9B TTC9C TUBGCP2 TUG1 TWNK TYK2 U2AF1 U2AF1L4 U2AF2 UBA52 UBASH3B UBE2G2 UBE2I UBE4A UBP1 UBR4 UBXN7 UCKL1 UIMC1 UNC13D UPF1 UPK2 UQCRFS1 URM1 UROD USP18 USP22 USP36 USP37 USP44 USP48 USP7 UTP18 UTS2 UXT VAMP2 VEGFA VPS11 VPS28 VPS51 VPS52 VTCN1 VWA5B2 WARS1 WAS WDR4 WDR46 WDR55 WDR81 WDR83OS WDR90 WEE1 WIZ WNT10B WRAP53 XAB2 XCL1 XPO5 XRCC1 YIF1A YIPF2 YIPF3 YJU2 YJU2B YRDC YY1AP1 ZACN ZAP70 ZBTB17 ZBTB20 ZBTB32 ZBTB35 ZBTB4 ZBTB40 ZBTB48 ZC3H18 ZC3H4 ZFP14 ZFP2 ZFP30 ZFP57 ZFP82 ZFP90 ZFPL1 ZIK1 ZKSCAN3 ZKSCAN4 ZKSCAN5 ZKSCAN8 ZMYM1 ZMYM4 ZMYM6 ZNF112 ZNF121 ZNF132 ZNF134 ZNF135 ZNF136 ZNF143 ZNF146 ZNF155 ZNF160 ZNF17 ZNF175 ZNF177 ZNF180 ZNF181 ZNF184 ZNF20 ZNF211 ZNF221 ZNF222 ZNF223 ZNF224 ZNF225 ZNF226 ZNF227 ZNF229 ZNF230 ZNF234 ZNF235 ZNF250 ZNF251 ZNF256 ZNF260 ZNF266 ZNF274 ZNF28 ZNF283 ZNF284 ZNF3 ZNF30 ZNF302 ZNF317 ZNF318 ZNF324B ZNF329 ZNF333 ZNF341 ZNF345 ZNF350 ZNF354A ZNF354B ZNF354C ZNF382 ZNF383 ZNF384 ZNF391 ZNF394 ZNF414 ZNF416 ZNF417 ZNF418 ZNF420 ZNF426 ZNF431 ZNF432 ZNF433 ZNF439 ZNF44 ZNF440 ZNF441 ZNF442 ZNF446 ZNF45 ZNF454 ZNF461 ZNF468 ZNF490 ZNF491 ZNF512 ZNF513 ZNF525 ZNF526 ZNF527 ZNF529 ZNF530 ZNF536 ZNF540 ZNF543 ZNF544 ZNF546 ZNF548 ZNF549 ZNF550 ZNF551 ZNF554 ZNF555 ZNF557 ZNF558 ZNF559 ZNF561 ZNF562 ZNF564 ZNF565 ZNF566 ZNF567 ZNF568 ZNF569 ZNF570 ZNF571 ZNF573 ZNF574 ZNF576 ZNF577 ZNF578 ZNF580 ZNF584 ZNF585A ZNF585B ZNF586 ZNF587B ZNF599 ZNF600 ZNF606 ZNF607 ZNF611 ZNF613 ZNF614 ZNF616 ZNF623 ZNF625 ZNF627 ZNF629 ZNF638 ZNF655 ZNF665 ZNF688 ZNF689 ZNF699 ZNF7 ZNF700 ZNF701 ZNF707 ZNF709 ZNF740 ZNF747 ZNF761 ZNF763 ZNF764 ZNF765 ZNF766 ZNF77 ZNF773 ZNF776 ZNF778 ZNF780A ZNF780B ZNF785 ZNF789 ZNF79 ZNF790 ZNF791 ZNF792 ZNF793 ZNF799 ZNF808 ZNF816 ZNF823 ZNF829 ZNF83 ZNF836 ZNF841 ZNF844 ZNF845 ZNF846 ZNF850 ZNF875 ZNF878 ZNF879 ZNF880 ZNRD2 ZSCAN12 ZSCAN18 ZSCAN21 ZSCAN22 ZSCAN25 ZSCAN9 ZSWIM8

Column: 12865_2025_756_MOESM5_ESM.xlsx-Sheet1-Unnamed_1
Genes (232): ABCB1 ABCC1 ABCG2 ACACA ACHE ACOX1 ACR ADORA1 ADORA3 ADRA2A ADRA2C AGT AKR1A1 AKR1B1 AKR1C1 AKR1C2 AKR1C3 AKR1C4 ALDH2 ALK ALOX12 ALOX15 ALOX5 AMY1A AMY1B AMY1C ANXA8 APEX1 APP AR ASS1 AURKB AVP AVPR2 AXL BACE1 BAX BCKDHA CA1 CA12 CA13 CA14 CA2 CA3 CA4 CA5A CA6 CA7 CA9 CAMK2B CBR1 CCND1 CCNT2 CDK1 CDK5R1 CLC CPT1A CREM CSDE1 CSNK2A1 CYP11A1 CYP17A1 CYP19A1 CYP1A1 CYP1B1 CYP2E1 CYP7B1 DAPK1 DKK2 DOK2 DPP4 DRD2 DRD4 DTYMK EFNA2 EGFR ESR1 ESR2 EXOSC9 F2 FABP1 FASN FBP1 FES FLNB FLT3 FOXL2 FSHB FSHR FYN GAA GAS2 GBP1 GCLC GCLM GDI1 GFPT1 GLO1 GNRH1 GPR35 GPT GSK3B GSX2 HCK HFE HIBCH HMGB2 HMGCR HSD17B11 HSD17B2 HSD17B3 HSD3B1 HSD3B2 IDE IGF1R INPP1 INS INSR KDM4E KISS1 LHB LYZ MAGEA4 MAOA MAP2K4 MAPK1 MAPK3 MAPT MCAT MDH2 MERTK MET MID1 MMP1 MMP13 MMP2 MMP3 MMP9 MPO MT-CYB MYLK MYO6 NCBP1 NEK2 NEK6 NFE2L2 NFKBIA NMRK1 NMUR2 NOS2 NOX1 NOX4 NQO1 NQO2 NR1H3 NSMCE2 NUAK1 OCA2 OXTR PCNA PDE5A PDK3 PIK3CA PIK3CB PIK3R1 PIM1 PITX1 PKM PKN1 PLA2G1B PLEK PLG PLK1 PMP2 PNLIP PNLIPRP1 POT1 PPARA PRC1 PRKACA PRKD2 PTK2 PYGL RARB RNF8 RPS6KA3 RPS6KA5 RUVBL1 SATB2 SCARB1 SELE SENP7 SHH SIGMAR1 SLC27A1 SLC5A1 SLC5A2 SPON1 SRC SREBF1 SRM STAR STARD5 STMN2 SYK TAB1 TERT TIMM21 TIMM9 TMEFF2 TOM1 TOP2A TP53I3 TRAF4 TRIM21 TUBG1 TYR UAP1 UGT2A3 ULBP1 VAV2 VAV3 VCAM1 VEGFB WNT4 WNT5A XDH ZBTB43 ZEB2 ZFP28 ZNF462 ZZZ3

Column: 12865_2025_756_MOESM5_ESM.xlsx-Sheet1-Unnamed_2
Genes (41): ACADVL ADORA2A AHR AKT1 AKT2 BCL2 CANT1 CASP10 CASP3 CASP8 CD38 CTNNB1 CXCR1 DNMT1 GOT1 GZMB HDAC6 HIF1A HMOX1 IFNG IL1A IL2 IL6 ITPKC KCNA3 KDR MAP3K3 MCL1 MRI1 MTOR PARP1 PDK2 PGR PIK3CG PPARG PPP1CB PTGS2 RELA STAT3 TGFB2 TNF

Column: 12865_2025_756_MOESM6_ESM.xlsx-string_protein-protein-interact-Table_S4_The_combined_score_of_the_protein_interaction_network
Genes (35): AHR AKT1 AKT2 BCL2 CASP10 CASP3 CASP8 CD38 CXCR1 DNMT1 GZMB HDAC6 HIF1A HMOX1 IFNG IL1A IL2 IL6 ITPKC KCNA3 KDR MAP3K3 MCL1 MTOR PARP1 PDK2 PGR PIK3CG PPARG PPP1CB PTGS2 RELA STAT3 TGFB2 TNF

Column: 12865_2025_756_MOESM6_ESM.xlsx-string_protein-protein-interact-Unnamed_1
Genes (33): ACADVL ADORA2A AKT1 AKT2 BCL2 CASP10 CASP3 CASP8 CD38 CTNNB1 CXCR1 DNMT1 HDAC6 HIF1A IFNG IL1A IL2 IL6 KDR MAP3K3 MCL1 MTOR PARP1 PDK2 PGR PIK3CG PPARG PPP1CB PTGS2 RELA STAT3 TGFB2 TNF

Column: 12865_2025_756_MOESM17_ESM.xlsx-Sheet1-Table_S15_Overlapping_genes_of_predicted_targets_from_network_pharmacology_and_DEGs_from_RNA-seq
Genes (196): ABCA7 ACSM1 ADAMTSL2 ADCY1 ADRA2B AIM2 ALOX15B AMN ANGPTL4 APBA1 ASCL2 ASPA ASPM AXL BBC3 BHLHA15 C1QB C1QTNF1 C1QTNF12 C2orf66 C8G CABLES1 CACNA1G CAMKV CAPN5 CAV1 CCL2 CCL24 CCNB1 CD1C CD70 CD8B2 CD99 CDC20 CDC42BPG CDKN1A CEL CENPE CES3 CHST15 CLEC4F CMBL CNNM1 COL6A1 COL6A3 CPT1C CRACR2B CSPG4 CUEDC1 CYP4F3 DENND2B DEPDC1 DGKG DHRS2 DHRS9 DLGAP5 DLL1 DNAJC12 DNASE1L2 DOK5 DTX4 ECEL1 EDA2R EFNB2 EMP1 EPHA2 EPHX4 FAM20A FAM20C FCGBP FDXR FGFR3 G0S2 GADD45A GALNT14 GAS2L1 GCM1 GDF15 GPR55 H2AC20 H2BC9 H2BK1 HES2 HHAT HHLA2 HMMR HSD17B14 HSPG2 IL10 IL17F IL21 IL26 IL33R IL3RA IL9 INAVA INKA2 KDF1 KITLG KLF2 KRT2 KRT72 LNP1 LOC102724560 LRP1 LRP4 LYL1 LYNX1 MADCAM1 MAPK8IP2 MGAT3 MYBPC2 MYRFL MZB1 NACA2 NECTIN4 NEURL1B NHLRC4 NKD2 NOG NPEPL1 NRP2 OCM ODAD1 OLFM2 OSBPL10 PALLD PHLDA3 PIF1 PLK1 PLK2 PLS3 PLXDC2 PLXNB2 PLXNB3 PNPLA3 PPP2R3B PRDM5 PRKAR2B PRODH PROS1 PTPN14 PTPRS PXT1 PYDC5 RAMP1 RASGRP2 RASGRP4 RGMA RGPD5 RHBDL1 RHOD RPL22L1 RRAD SACK1F SAMD13 SASH1 SCARF2 SDC1 SEMA6C SHC2 SIRPA SKOR1 SLC16A9 SLC25A27 SLC27A2 SLC30A3 SLC4A10 SLC52A1 SMIM11 SMIM38 SPATA18 SPRN STMND1 SULF2 SYCE1L TAS1R3 TBC1D3 TBXA2R TJP3 TMEM191B TMEM86A TNFRSF10C TNFSF15 TNFSF9 TP53I3 TP73 UBXN10 UPK3B VWCE WDR86 WNT7A YPEL4 ZDHHC1 ZNF467 ZNF491

Column: 12865_2025_756_MOESM17_ESM.xlsx-Sheet1-Unnamed_1
Genes (39): ACADVL ADORA2A AHR AKT1 AKT2 BCL2 CANT1 CASP10 CASP3 CASP8 CD38 CTNNB1 CXCR1 DNMT1 GOT1 HDAC6 HIF1A IFNG IL1A IL2 IL6 ITPKC KCNA3 KDR MAP3K3 MCL1 MRI1 MTOR PARP1 PDK2 PGR PIK3CG PPARG PPP1CB PTGS2 RELA STAT3 TGFB2 TNF
